Paper: PMC8203350
Source: Rummagene, which extracts columns of genes from supplementary tables. Genes are given as human symbols even where the study used another organism, and not in the table's order.

Column: ECAM2021-1480925.nxml--Target
Caption: described above, 48 possible therapeutic targets were obtained, and the features are listed in **Table 2**  Characteristics of the 48 therapeutic targetsTP53HSP90AA1CCND1ARMDM2ERBB2IGF1RDICER1CCNE1THBS1SOD2XRCC6MAPK9E2F1MUC1CUL1RAC1B2MMPOHDAC6MAP2K2EZRPAX6TP73BMPR2RPS3HDAC8POLBFOLH1SMAD1ATICS100A6NR3C2EIF2AK2RPA1SATB2CDCA8FLI1NHP2L1CAMK2AHSD11B1ASS1FAPCANT1BCL9CSDE1BRD7SRGAP2
Genes (48): AR, ASS1, ATIC, B2M, BCL9, BMPR2, BRD7, CAMK2A, CANT1, CCND1, CCNE1, CDCA8, CSDE1, CUL1, DICER1, E2F1, EIF2AK2, ERBB2, EZR, FAP, FLI1, FOLH1, HDAC6, HDAC8, HSD11B1, HSP90AA1, IGF1R, MAP2K2, MAPK9, MDM2, MPO, MUC1, NR3C2, PAX6, POLB, RAC1, RPA1, RPS3, S100A6, SATB2, SMAD1, SNU13, SOD2, SRGAP2, THBS1, TP53, TP73, XRCC6
